Paper: PMC10702478
Gene lists read by software from the paper's tables and supplementary files (Rummagene). Names were converted to human gene symbols, whatever the organism studied; row order is not kept.

Column: jci-133-161348-s264.xlsx-data_heatmap_PPARG-List_of_genes_of_the_curated_PPARG_pthaway_regulated_after_18h_in_Mo_by_PA_with_a_minimum_FC_of_2; jci-133-161348-s264.xlsx-data_heatmap_PPARG-Unnamed_1
Caption: Supplemental table 8
Genes (8): ANGPTL4 APOE CD36 LPL OLR1 PLIN2 SERPINE1 TNFSF10

Column: jci-133-161348-s263.xlsx-data_heatmap_PPARA-List_of_genes_of_the_curated_PPARA_pathway_regulated_after_18h_in_Mo_by_PA_with_a_minimum_FC_of_2; jci-133-161348-s263.xlsx-data_heatmap_PPARA-Unnamed_1
Caption: Supplemental table 7
Genes (7): ANGPTL4 CD36 IL1RN KLF10 LPL PDK4 PLIN2

Column: jci-133-161348-s262.xlsx-High_targets8listes_TPM_DE-List_of_high_confidence_targets_of_PPAR_genes_regulated_after_18h_in_Mo_by_PA; jci-133-161348-s262.xlsx-High_targets8listes_TPM_DE-Unnamed_1
Caption: Supplemental table 6
Genes (250): ABCA1 ABCB4 ABHD15 ABHD5 ABHD6 ACAA2 ACACB ACADM ACADVL ACAT1 ACO2 ACOT1 ACOT8 ACOX1 ACSF2 ACSL1 ACSS1 ACSS2 ADIPOR2 ADORA2B AGPAT2 AIFM2 AK4 ALAS1 ALDH9A1 ANGPTL4 ANXA2 ANXA5 APCDD1 AQP3 ARC ARL2 ATF3 ATP9A BCAR3 BCL2L11 BDH1 C1QA CAT CBR1 CBR3 CD300A CD36 CD82 CDA CDKN1A CDKN1C CEBPA CEBPB CEBPD CFD CHCHD10 CHPT1 CITED2 CLDN23 CLP1 CMPK1 COL8A2 COPZ2 CPT1A CPT2 CRAT CYB5R3 CYC1 CYCS DBI DBP DDIT3 DDIT4 DDO DECR1 DECR2 DLST DUSP1 ECH1 EHF EHHADH ELMOD3 ELOVL3 ENO1 ERMP1 ESRRA ETFA ETFDH FABP3 FABP5 FADS1 FAM162A FAM20C FAM89A FAR2 FASN FDPS FOXO1 FZD7 GABARAPL1 GAPDH GAS2L3 GDF15 GHITM GLUL GPCPD1 GPSM2 GRHL1 GRPEL1 GSTO1 GTPBP2 GYS1 HADH HADHB HIC2 HMGCL HMGCS1 HMOX1 HSD17B4 HSP90AA1 HSPE1 IDH2 IER2 IFRD1 IMPA2 ISCA1 ITPK1 JUN KGD4 KLF10 KLF11 LFNG LGALS1 LIPA LONP1 LPAR1 LPCAT3 LPIN1 LPL LPXN LRPPRC LSS MAFB MBNL3 ME1 MEGF9 METTL9 MGLL MGST3 MLYCD MRPL51 MYBPH NCEH1 NDUFA5 NDUFA8 NDUFAB1 NDUFB10 NDUFB6 NDUFB7 NDUFS2 NQO1 NT5DC2 OPN3 ORMDL3 PBXIP1 PDE1B PDK4 PEBP1 PEX13 PEX5 PEX6 PFKL PFKP PGD PGK1 PGM2 PHLDA3 PIM1 PIM3 PIP4K2A PLBD1 PLIN2 POR PPA1 PPARA PPARG PPIF PRDX6 PRLR RAB20 RBCK1 RETSAT SAMM50 SCARB1 SCARB2 SCP2 SDC4 SDHD SEL1L3 SEMA3C SERPINF1 SESN1 SH3BGRL2 SIPA1L2 SLC15A2 SLC16A1 SLC16A13 SLC16A5 SLC22A5 SLC24A3 SLC25A20 SLC25A33 SLC25A34 SLC27A1 SLC27A4 SMAD7 SMOX SNRK SNRPB SORD SPIN4 SREBF1 ST6GALNAC4 SUCNR1 SUOX TAGLN2 TIMM17A TIMM23 TIMP1 TLR4 TMEM135 TMEM140 TMEM147 TMEM53 TMTC2 TNFRSF12A TNFRSF1B TOMM40 TRIM14 TRIM25 TSKU TST TTC8 TWF2 TXLNG TXNIP UBE2L6 UCP2 UNC119 UPP1 UQCR10 UQCRQ VNN1 ZMYND12

Column: jci-133-161348-s260.xlsx-18_Lipids_DE_TPM-List_of_genes_of_the_regulation_of_lipidic_metabolism_processes_pathways_regulated_after_18h_in_Mo_by_PA_with_a_minimum_FC_of_2; jci-133-161348-s260.xlsx-18_Lipids_DE_TPM-Unnamed_1
Caption: Supplemental table 4
Genes (18): ABCA1 ABCB4 ABCG1 ACADVL ANGPTL4 APOC1 APOE CD36 CISH EGR1 FABP3 GAL PDGFA PDK4 PLIN2 PPARG SMPD3 TIPE3

Column: jci-133-161348-s266.xlsx-4F-Unnamed_0; jci-133-161348-s266.xlsx-4F-Unnamed_6
Caption: Supporting data values
Genes (15): CCL2 CCL5 CSF2 CSF3 IL10 IL15 IL17A IL1B IL2 IL4 IL5 IL6 IL7 IL9 VEGFA

Column: jci-133-161348-s266.xlsx-S2A-Unnamed_0; jci-133-161348-s266.xlsx-S2B-Unnamed_0
Caption: Supporting data values
Genes (5): ACADVL ANGPTL4 CXCL8 PDK4 PLIN2

Column: jci-133-161348-s266.xlsx-S6-Unnamed_0
Caption: Supporting data values
Genes (7): ACADVL ANGPTL4 IL1A IL6 PDK4 PLIN2 TNF

Column: jci-133-161348-s257.xlsx-Feuil1-Target_gene
Caption: Supplemental table 10
Genes (6): ACADVL ANGPTL4 CCL2 CXCL8 PDK4 PLIN2
